Paper: PMC11345576
Gene lists read by software from the paper's tables and supplementary files (Rummagene). Names were converted to human gene symbols, whatever the organism studied; row order is not kept.

Column: main.nxml-Table_2-Gene1
Genes (11): EDEM1, RPL30, SEL1L, NQO1, ATF4, BAK1, HSPA5, BCL2, BCL2L11, DDIT3, XBP1
